Gene lists read by software from the paper's tables and supplementary files (Rummagene). Names were converted to human gene symbols, whatever the organism studied; row order is not kept.

Genes (12): MUC1 MUC12 MUC13 MUC15 MUC16 MUC17 MUC2 MUC20 MUC21 MUC4 MUC5B MUC6
Column: fmolb-07-00019.nxml--Gene
Caption: By using webserver cBioPortal, the top 50 EMCN- (Table 3) or MUC15- (**Table 4**)  Top 50 genes correlated with MUC15 based on TCGA STAD datasetANO3FSTL4TMPRSS13ZNF750LGALS7NCCRP1PCLOGABRA3DLX3LIN28BADGRV1USH1GC12ORF56RSPO4SPAG17MARK1HTR2CCT45A5PRPF40BC3ORF67RIPPLY3CNGB3ATP6V0A4LINC00964VGLL1MCUBFASIRF1ZIC2CDC42SE2HK3NUB1GBP4BBC3AIM2NLRC5MAXMTHFD1AGAP2IFNGRASSF1GZMACCL4MAT2BFCGR3ATHG1LTK2PRKXJAK2EEF2

Genes (47): ADGRV1 AGAP2 AIM2 ANO3 ATP6V0A4 BBC3 CCL4 CDC42SE2 CNGB3 CT45A5 DLX3 EEF2 FAS FCGR3A FSTL4 GABRA3 GBP4 GZMA HK3 HTR2C IFNG IRF1 JAK2 LGALS7 LIN28B MARK1 MAT2B MAX MCUB MTHFD1 NCCRP1 NLRC5 NUB1 PCLO PRKX PRPF40B RASSF1 RIPPLY3 RSPO4 SPAG17 THG1L TK2 TMPRSS13 USH1G VGLL1 ZIC2 ZNF750
Column: fmolb-07-00019.nxml--Correlated_gene

Paper: PMC7055423
